Source: Rummagene, which extracts columns of genes from supplementary tables. Genes are given as human symbols even where the study used another organism, and not in the table's order.

Genes (7): TTPA, ARG1, BTD, FOLR1, ATP7B, SLC25A15, SLC19A3
Column: fped-08-599861.nxml--Genetic_cause
Caption: mitochondrial inheritance and spinal cord involvement were etiologically classified into three groups: (1) leukodystrophies, (**2**)  Common treatable causes of metabolic myelopathyBTDSLC19A3MTHFR, MMACHC (Cbl C), MTR (Cbl G), MTRR (Cbl E), LMBRD1 (Cbl F), C2Orf25 (Cbl D).SLC25A15ARG1TTPAFOLR1ATP7B

Paper: PMC7841137
